Paper: PMC8742079
Source: Rummagene, which extracts columns of genes from supplementary tables. Genes are given as human symbols even where the study used another organism, and not in the table's order.

Column: 41598_2021_3976_MOESM1_ESM.docx-2-Unnamed_0
Caption: 5 per group, 8 groups, total n = 40 is described in Supplementary Table **1**  Supplementary Tables and Figures
Genes (10): SERPINA3 UBC CD163 DLX1 IGF1 GAPDH IL13RA2 ACTB TLR2 IL18

Column: 41598_2021_3976_MOESM1_ESM.docx-3-Gene_symbol
Caption: 5 per group, 8 groups, total n = 40 is described in Supplementary Table **1**  Supplementary Tables and Figures
Genes (5): DLX1 IL13RA2 ACTB UBC GAPDH
